Paper: PMC11602718 (part 3 of 4)
Source: Rummagene, which extracts columns of genes from supplementary tables. Genes are given as human symbols even where the study used another organism, and not in the table's order.

Column: 41564_2024_1838_MOESM2_ESM.xlsx-3-Unnamed_6
Genes (585): AIF1, SLC4A8, RPL30, HIRA, RPL41, ARID2, GOLIM4, TMSB4X, MRPL15, MAP3K8, KLHL5, PPP1R8, EIF3E, AFF4, ATP5MC3, HAT1, DYNLT3, NSA2, BCL2L2, RPL21, VBP1, ZCCHC10, COX7B, DPH5, RPS14, RPL27, PTBP3, KIF20B, ATP5F1E, RPL3, LTB, MRPL41, LMF2, RPS29, ATL3, C12orf57, RPS19, STRN, RPL10, ATP5F1C, CDK13, MMADHC, TBX19, PPIG, CALM2, INPP1, COX7A2, H3C13, CASP8AP2, TRAPPC2L, CCNA2, RPS6, C19orf53, FRRS1, HDAC8, ZBED5, LARP4B, LTA, BPNT2, DGCR6L, TIMM8B, R3HCC1, RPS15A, SLC35B3, RPL34, ZNF443, ATP5PF, TMX1, EEF1A1, ZNF836, RPS19BP1, RPL23, SOD1, REL, DNAJC15, RPS9, ZNF780B, ZNF888, ZNF79, RPLP1, PSMA4, FTO, RPS27, RC3H2, NDUFB7, MAPK1IP1L, FRG1, H2AC8, LNPEP, TMSB10, MRPL24, FXR1, AK6, RPSA, RSL24D1, DUT, H4C8, LPP, UTRN, STMN1, SF3B5, CISH, MINAR1, RPS23, ZNF420, HIGD1A, VPS13C, KIR3DL2, EIF2S2, RPL26L1, H4C3, MRPL50, PDS5B, RPS5, MYO7A, ZNF17, LGALS12, GTF2H5, AIMP1, ZNF830, RPL35A, LSM5, SNRPG, DPY19L1, USP28, MCM9, RPL36AL, TENT2, CDC26, HINT1, DCAF7, NDUFA1, FAAP100, RBBP8, METTL25, BLOC1S2, ETAA1, H4C5, RANGAP1, SLC4A7, PRSS33, ARPC3, RPS8, RPL13, RPL5, SSB, RPL4, PLCB3, FBL, ASCC1, H4C6, USP24, VRK1, H2AC11, RPS3A, CNOT2, CENPU, IKZF2, TMA7, CSNK2A3, CD244, CXCR4, CC2D2B, MT-ND4L, PSMA7, EIF4A2, PSMB7, LDHB, HMGB2, HELZ, ATP6V1D, DRG1, RPS20, CTNND1, MRPL33, NDUFB3, TBC1D5, RPL24, RPL32, RPLP0, UQCRH, PSMA3, OSTC, ATP6V1G1, ATP5ME, ATXN2, SLC25A5, ATXN1, TIMM17A, NARS1, TMOD3, RPS4X, PAICS, JRKL, NFIA, CWC15, ARPP19, NDUFAF4, ZSCAN32, BEX4, SUB1, SEC11A, SNRPE, UPRT, HOXB3, TRMT1, C11orf71, MEF2A, MED12L, RPS24, ZNF432, XRN1, TAX1BP1, ACTR10, ZNF583, WDR89, SAMD9, NDUFA6, TMEM59, DNAJC8, FRYL, ZFAND2B, COX4I1, TTI1, TAS2R30, LSM7, ZNF615, TCEAL8, CACYBP, HOOK1, NF1, SVIP, RANBP6, RPS18, GNL2, ZNF141, RPL37A, ZNF480, LSR, FOXJ3, BRD7, CCL3L1, ATAD3B, RSL1D1, RPL13A, INO80D, ZNF227, PPIA, COMMD6, DBI, CD3D, HOOK3, RPL10A, SH2D3A, PIK3AP1, UQCRQ, POLR3GL, ITPR2, CD27, FAM199X, RPL7A, MIS12, IGBP1, UFC1, RPS21, ADH5, PPP1R35, SSR1, MRPL3, H4C13, MRFAP1L1, MT-ATP6, ANXA1, MZT2B, CBX3, GRK3, CHN2, ZNF189, PRDX1, PHKB, SAR1A, MYL6, RPS3, RPL27A, ZNF850, TOMM7, RPL35, POMP, NIFK, COMMD8, RIC1, RPS13, LIME1, FNTA, ATF7IP, BUB1, SLC27A3, ZNF146, ARB2A, ZNF845, PAK1IP1, PFDN2, TELO2, ZNF571, FGFR1OP2, NKAPD1, ANP32E, COPS4, TFCP2, ZNF765, ZNF525, CDC73, PPIF, RPL11, H4C16, SNRPD2, ATP5MJ, SRD5A1, ING4, PDCL3, B2M, XPR1, OGFOD2, CHD9, SERP1, MDH1, ZNF180, ZNF268, CWC22, METTL18, TRMT10C, RPS27A, UBR7, RPL19, MRPL58, EIF3D, GAL3ST4, RPS16, NDUFS5, CHMP5, SLU7, DPM1, AQP3, RPL9, BRWD3, ZNF711, KLRC4, ATP5PO, ILF2, MAD2L2, CDK17, USP34, H1-3, POU2F1, NDUFS3, TSGA10, DAD1, FABP5, DAP3, ABCA10, ZEB2, ZC3H13, TRPS1, COX5B, RPL18A, RACK1, IFT20, TMCO1, UQCRC2, EIF2A, SRGN, MYC, S100A8, GTF2A1, GNE, ELMO2, ESCO1, NPM1, MRPS33, FOXRED2, RPL23A, ATP8B4, DNAJA1, USP1, RETREG1, MRPL51, UQCRB, TRIP11, RASGRP2, RNF125, PSMB1, CAPZA1, CETN3, RPL6, NOSIP, NCAPG, PYURF, EID1, SARAF, ZC3H15, IL15, PSMB5, KRCC1, H3C8, DCTN6, AOAH, MED14, BRAF, XIAP, GDAP2, METAP2, COX7C, ZNF776, STAU2, COX6C, FASTKD4, OXSM, EEF1B2, NUB1, GTF3C5, SUMF1, SFT2D2, SELENOF, TMEM144, NDUFB1, ZNF816, FBXL4, BRD10, NOP53, SRSF3, THAP1, TRIM33, ATP5PB, SSR2, RPL22, RCC1, IFT54, ABTB2, TPT1, UBIAD1, RCOR3, SDF2L1, RPL18, RPS6KA2, ANAPC16, SMIM30, RBM12B, MBD5, RPL14, LYRM2, CD52, NPM3, TMEM259, RPS7, SACS, POLR2K, MORF4L2, VAMP8, RPL26, NFAT5, MBNL1, RO60, RPS25, NOS3, TRAPPC4, PCMT1, UBL5, RPL37, SLC35F5, SETD5, ECPAS, RPL22L1, TAF7, ARHGEF28, GCNT1, NUDT16L1, PARK7, SYNE1, GTF2B, SLC6A16, CCT2, PLRG1, ZBTB1, ABRACL, CLASP1, SF3B6, KLHL15, H4C2, PSMC2, GSKIP, RPL31, H2AZ1, PNRC2, ARIH1, LANCL3, BCAS2, LARP7, MFNG, CSTA, ARHGAP21, CYB561D2, LSM3, PPCS, CX3CR1, ZMAT2, EEF1D, RPS12, P2RY14, HNRNPD, CUTC, ALKBH7, CCDC25, IQGAP2, TTC17, DMXL1, H2BC10, UBN2, ZNF721, MKRN3, GNL3, ANXA2R, FAU, DNTTIP2, HSP90AA1, RARS1, RPL12, EVI2A, ARNT, ZNF350, DIAPH2, GIMAP7, NEFL, CSNK2A1, ZNF568, ARSB, HSPD1, RPA3, ZNF675, GPR21, GPR52, XRCC2, ZNF92, THOC7, CENPE, SRP14, PRMT1, MYL12B, OBI1, TAF9, LSM1, ZNF407, HMGB1, MRPS21, ARSD, CTSO, POU5F2, ATR, SS18L2, GRHL1, ZNF594, ERH, RPL39, CNOT4, RBAK, ZMAT3, RPL7, MICU2, RPL29, MRPL20, LIG4, MTA1, PIKFYVE, FOXN3, MRPL1, ANKRD12, KIR2DL3, ZNF441, PFDN5, SYS1, TMEM131, CEBPZ, ANKRD49, BIRC6, ATAD2B, SLC2A14

Column: 41564_2024_1838_MOESM2_ESM.xlsx-4-Supplementary_Table_4_Differentially_expressed_genes_in_the_blood_of_PASC_donors_compared_to_that_of_Healthy_controls_at_68wpi; 41564_2024_1838_MOESM2_ESM.xlsx-4-Unnamed_7
Genes (1045): BRD10, BRIX1, KRABD2, TMSB10, DNAJC8, PAPSS2, METAP2, ALKBH1, CCR3, ZNF12, FHL3, ZFAND2B, TRMT112, AKR1B1, MAP3K1, ATP6V0E1, ATXN7, MAX, ZNF624, RPL14, LARP7, CUTA, ARSD, TRIP11, BEX2, TAF9, ESCO1, KTN1, RPS25, RARS1, BOLA1, ALKBH7, ATP5MK, RPS9, LANCL3, XRN1, TBC1D5, SCP2, MIS12, TMCO1, NDUFB11, MOAP1, NDUFS5, ZNF92, EIF3I, TMTC3, RPUSD2, PCNP, MON1B, ANAPC16, RPL31, RPL26L1, NAXE, RPS21, ZFP82, RALGAPB, SLC25A13, FAM169A, UQCRC2, CALCOCO1, NAP1L4, DMXL2, ZNF322, MZT2B, REL, PPIA, NIPSNAP2, RLIG1, H4C8, ACADM, GPR52, LCP2, KIF20B, TAOK1, PIN4, MRFAP1L2, SELENOF, BAIAP2, RPL6, HOOK1, RPL23A, DAP3, ZNF506, APRT, UQCRB, SLC35F5, SELENOM, ZNF721, UBL5, NPM1, USP25, C1D, PNRC2, RPL8, EEF1A1, CRISP3, OBI1, ZNF382, C11orf71, DGKK, TIMM8B, TNFRSF8, S100A12, ETV6, TIMM23, H2AZ1, XPR1, NOSIP, ZNF845, SNRPD2, TIMM9, DCTN6, ZNF302, RPS14, GIMAP7, ATP5F1A, NAP1L1, EIF3E, LSM7, RC3H2, MRPL48, FOXN3, SDC2, RPUSD4, FIS1, CDC40, LIG4, RPL9, IL10RB, SLU7, ATF4, BROX, H4C3, IRAK1BP1, ZNF207, FBL, ZNF14, MRPL51, NDUFA5, SMIM30, TECR, PRKAR1A, ZNF836, PRKACB, ZNF654, MADCAM1, SLC30A6, ADAP2, TENT2, NT5C2, SCCPDH, RPL41, SNRPE, SHLD2, TRAPPC4, CEP290, REXO2, ZNF37A, FKBP3, POLR1F, STAM, FGFR1OP2, LRRC57, ZNF17, LTF, NDUFA8, MDH1, TIGD2, MSH2, NDUFB2, GEMIN4, MTLN, CD48, CCDC85B, NDUFAF4, RPL7L1, NCOA2, CETN3, IGSF8, NR3C1, RPS3A, CLASP1, SET, PRSS33, CD52, MIS18A, SRFBP1, NOP53, CALM2, SRP72, AVL9, PLD1, RUBCN, CCNG2, H4C2, CD3D, IGBP1, RACK1, MRPS21, VEZF1, PIKFYVE, IFT54, ATXN2, BMI1, DDX50, GTPBP2, PTBP3, ATAD2B, ZNF189, SETD5, RBM3, CTSG, CAPZA1, ZNF184, BCAS3, COMMD8, RTCB, GTF2B, OR52K2, VRK1, PPP1R35, ATP10D, RPS6KA5, LCK, EXT1, PSMB5, PFDN5, ATAD5, CLUH, GPATCH11, GOLGA2, RDH14, NXF1, SSR1, SLAIN1, RPS12, SVIP, HMGB2, NXPE3, GZMA, JAKMIP3, ARB2A, RPS4X, NDUFB1, ARHGAP5, SMC2, BBS7, ENOPH1, LDLRAD3, MRPL24, TMOD3, RBM12B, THAP12, MMP8, ZEB2, ZNF141, EMC6, LGALS12, USP16, ZNF30, PSMA7, GPR183, PAK1IP1, PCMT1, DIAPH2, RPA2, ZNF22, RPL35A, MRM3, DEFA1, ATP5F1E, SRP9, ZNF354C, CHN2, ZNF780B, RPL19, ZNF84, HOOK3, TRIM35, CACYBP, KANSL2, RLF, ACAT1, SGO2, PFDN2, RPL18A, XPA, ZNF571, ARMCX6, MBD5, SRI, CEP20, TARS3, RIC1, VTI1A, RPL36AL, COX4I1, COX6C, ZFAND1, ZNF10, TRIAP1, ZDBF2, UTRN, PLRG1, PDCD6, HAX1, ZBED5, SLAIN2, HLTF, RPL37A, TMX1, COX5B, PRPS1, HSPA8, SERINC1, CHFR, ZNF420, SPG11, CTNND1, SAP130, LRRN3, RNF139, UGCG, ZNF570, TAF9B, APEX1, COPS2, DAB2, NPIPB11, POLE3, RPL10A, SSR4, NOA1, CDK2AP1, SNAP29, POLR1E, JRKL, SMYD4, FNTA, UQCRQ, TSN, BCAS2, ATP5PB, NIFK, TMEM131, RGCC, ZNF766, ZBTB6, SMPD3, ZNF260, L3MBTL4, MINAR1, PDS5B, ATXN10, NDUFB3, MRPL2, ZNF480, SERPINI1, LMBR1, PEG10, XRCC4, MLLT10, SELENOK, ZNF407, TRMT10C, RBM19, EVI5, KRCC1, RBIS, KMT2E, RPS3, HERC3, BABAM2, PELI2, PDCD10, B2M, PPP2R2A, ZNF830, EIF4A2, COL5A1, RRAGA, ANKRD12, AP1AR, C3, RPL35, RPA3, MAPK1IP1L, CASP6, ASCC1, TAX1BP1, BTBD6, SPOCD1, TMEM144, THAP1, ZNF675, RPL34, COX7C, HINT1, RPS13, EIF2A, IL15, OTUD5, UCP3, GTF2F2, DYNLT3, RSL24D1, RPS6, TMEM106C, RBX1, RPL12, ZNF527, MAD2L2, MRPL15, FLI1, NUP88, RPS4Y1, STAU2, SOD1, SCYL2, RPL3, CCDC137, RPL4, KDM6A, ATP5PF, RYR1, ZNF880, ARSB, EIF3H, SFT2D2, KIAA1586, OLR1, FNDC3B, NDUFA6, DNAJA2, RPL7A, BRAF, RCN2, RPL27A, PIK3CG, OSTC, SACS, ANKRD26, HDAC8, DBI, ABT1, CAMLG, MYL12B, XTBD1, CCNK, PTRHD1, CEACAM8, HDDC3, GPBP1, ATAD1, RPS20, LSM1, ERH, ZNF268, GRK3, PSMA3, ZNF28, NDUFAB1, PPIL1, SPDL1, MRFAP1L1, C1GALT1, RPS18, ILF2, EWSR1, R3HCC1, SNX4, FAU, MICU2, NFAT5, ATP5ME, CHML, MYNN, PYURF, ZNF652, SLC16A6, CACNA1A, POLE4, ATRAID, CASP8AP2, ZNF273, RPLP0, RPS15A, HSD17B10, SMIM10L1, TXNDC17, SRGN, CISD1, FRMD3, ANKRD44, IFITM1, RPL30, MIER3, ICOS, ZNF384, SESTD1, CCDC170, FYB1, ZNHIT1, TOMM7, ATP5PO, PDIK1L, TBC1D30, TRPS1, ME2, AIF1, FAM32A, PPP1R8, ANXA2R, CLIP2, MRPS18C, NUB1, SCN1B, KCNH2, SPIDR, NACA, PSMA4, NMRK1, NDUFB7, SH2D3A, PLK4, GPR21, CIAO2B, RRS1, ABAT, BRD7, PHB1, STMN1, EIF5, MRPL34, VPS41, PALS2, UBIAD1, EIF4B, FXR1, ZNF614, ZNF443, MRPL13, THOC7, ATP6V1G1, MRPL47, HSP90AA1, SERP1, EIF3D, ZNF484, NGDN, RPL22L1, TIAM2, UTP18, TMA7, LSM5, TRIM9, RPS27, CCT4, EIF3G, SUB1, IGHMBP2, MCEE, GAB1, ZNF555, RPL32, CIAO2A, RPL22, FKBP15, ZNF649, RPL13, TMEM117, WDR43, NUDCD1, RTRAF, UFC1, PLCB3, ACOT11, SUMO4, TFB2M, ZNF776, ATP6V1D, RPL37, CDC73, XIAP, GIGYF2, HSPA13, PSMB7, NIP7, WDR89, PARK7, RAD51C, SDF2L1, VPS51, PPIG, DACH1, RANBP1, YIPF2, WDR62, ZNF441, COPS4, SRP14, SSNA1, RAB14, EIF4E3, OCIAD2, TDRD9, COXFA4, KLHL15, VAMP8, EXOSC8, ZNG1F, AGO3, NR2C2, ZNF644, HS3ST3B1, POU5F2, PHF5A, REV3L, GLCCI1, RABGAP1L, ZMAT2, UBXN8, FOXJ3, TXN, ATP5MJ, HIGD1A, GOLGA4, IKZF2, COX7B, ARHGAP21, PLEKHA3, SSB, COMMD6, CD3G, RPSA, RANBP6, MON2, NSL1, CDC26, BCL2L2, MRPL41, EID1, POT1, ABCE1, PIK3R6, ZNF583, BRWD3, ING4, VBP1, RPS27A, ZHX1, FAM3A, ZNF146, EIF3K, FBXO22, SBDS, ZNF227, GNL2, ZBED11, CCT3, THYN1, ABCA13, BTF3, RPL7, NOB1, RNF185, RHOF, MSANTD4, ATP5F1C, SNRPG, ARIH1, MRPS22, RNF2, NFYB, RPS5, ZNF708, EIF4G3, RPL11, STX6, DAD1, PHKB, NDUFA2, TOMM70, NUDCD2, CC2D2B, CHCHD5, GIMAP2, H2AC20, PRMT1, EIF3L, SLC2A14, DNAJC15, TBC1D22A, H4C6, ZNF559, FANCA, LPP, TOMM20, DUT, ZNF615, MRPL50, MKRN3, MRPL1, RPL10, FBXL13, TRIM28, HNRNPUL2, CCDC106, PAN3, SYNE2, DPH5, ETAA1, BPI, SLC37A2, ASCL2, RPL21, ZNF569, RPF1, ZNF594, SS18L2, RPL29, RAB21, CEP57, ATG5, NDUFS3, TATDN3, RPL27, THAP11, GOLGA1, GCNT1, RPL39, TBC1D1, KRR1, TMEM59, TNKS, ZNF678, ELMO1, SDK1, DVL3, HMGB1, SIT1, ZNF525, LPAR6, HELZ, CCT2, POLR3GL, CD27, P2RX7, SLC4A8, CAMP, UBXN7, RPL5, CBX3, BLOC1S2, DNAJC9, UFSP2, ARID2, TMED9, UQCRH, IL1R1, AEN, FAM114A2, BDH2, LZIC, GPCPD1, EIF3F, SLC16A1, ARL6IP5, ANXA1, RPS7, MRPL3, C1QBP, DNTTIP2, SCOC, CLTB, RPS24, ANKRD49, DGCR6L, RPL38, RPS19, MRPL32, SPRED1, ABRACL, MRPL18, MCM9, RAPH1, RPS16, COQ5, RAN, PDK3, LSM3, EEF1D, PMF1, RPS29, CDC42BPA, TRIM33, RICTOR, HSPD1, NOL7, ZNF568, DMAC1, PAPSS1, OXSM, UFM1, AP5M1, SF3B6, MGST3, ZNF892, ZNF181, TMEM70, HPRT1, DCUN1D3, ATXN1, HNRNPA1, ANP32E, MED14, CTBP2, SRSF3, NARS1, PPIF, HSPH1, LDHB, TRIR, PRDX1, DNAJB9, COX7A2L, DPY30, BCL2A1, SF3B5, WIPF1, RPL18, RSL1D1, SAMD9, FAAP100, DPM1, RNF141, CENPE, NUDT21, ZCCHC10, RWDD1, ZNF428, GALNT1, IL23A, NMD3, TPT1, MYL6, TBX19, NXT1, DEK, ZBTB1, ZNF91, ZNF816, RBPMS2, FIG4, ANKRD31, EIF1AY, SLC35E3, RUFY4, AOPEP, HAUS1, MRPL33, ACSF2, ZNF180, GRHL1, H2AX, STK24, TCEAL8, NSA2, EPAS1, LATS2, CHCHD1, TMCC1, MLH3, CLIC1, DUSP12, CEBPZ, RIOK2, TRAPPC2L, RBAK, GTF3A, HMGN3, EVI2A, STX12, MTREX, ASNSD1, SEZ6L, NUP37, NF1, NKAPD1, C11orf58, CCDC25, STMN3, AQP3, PUM3, PDCL3, ESF1, ATP5MC3, PDHX, JPT2, CSTA, MRPL14, RPL15, ZNF222, METTL18, CHMP5, C3orf18, ZNF761, ZNF391, UBE2E1, DEFA3, SIPA1L1, SEC11A, RPS2, MTX2, POLR2K, ASTE1, TIGD7, ZC3H15, DEFA4, VAMP2, TCF7L2, LYRM2, H4C5, NDUFS4, CHCHD2, RPS8, SLC6A12, VPS50, ZNF221, POU2F1, ZNF208, SNN, RPL24, SYDE2, RPL13A, SLC25A6, ZNF888, FADS2, ARID1B, FBXL14, CREB1, ARAP1, BZW2, DNAJA1, SUCLG1, LIN9, RPLP2, BAZ2B, NUDT15, CDS2, SSR2, NEDD9, AMIGO2, GTF2H5, CCDC9B, PSMC3, R3HDM2, DENR, RPL23, PSMB4, ZNF354B, SMIM26, EEF2, CWC15, TAF7, RPS15, RECQL, NOP16, ZNF862, LILRA1, RAB37, RYBP, GDAP2, RPS11, CMTR2, INPP5B, COX6A1, MANBA, CSMD2, DENND1A, RPL26, MINPP1, CDK13, ERG, STRN, YEATS4, RPLP1, ZNF468, MYL12A, GNL3, MTIF3, WDR74, RPS23, HNRNPA1L3, TMEM9B, SBF2, PTTG2, TET2, LARP4B, THAP9, RIOX1, STK16, BZW1, BRAP, ITPR2, MRPL58, APOL2, ECSIT, S100A8, UXT, ZNF493, SON, PRDX5, JAK1, CD24, PRPS2, AFF4, UBN2, TMSB4X, USP1, PIK3AP1, FUNDC2, MAFF, CDC37L1, MRPS33, PSMC2, ZNF765, GSKIP, C19orf53, C12orf57, DUSP6, TM2D2, EEF1B2, TMEM33, LBH, SLC35A1, SLC71A1, ATP5IF1, H1-3, MORF4L2, ADH5, ZNF850, NDUFA1, COX7A2, LTAP1

Column: 41564_2024_1838_MOESM2_ESM.xlsx-4-Unnamed_6
Genes (1049): COX7A2, MSH2, RPL11, NUDCD2, FIG4, NXT1, FBXL13, PDS5B, ASCC1, RPF1, H4C5, MRPL58, GALNT1, PSMA7, RPUSD2, TBX19, SPIDR, TMEM70, MBD5, COPS4, SLU7, RPS7, ZFAND2B, WIPF1, RPL10A, CACNA1A, FUNDC2, LARP7, MKRN3, MRPL51, MRPL1, GNL2, WDR89, KRR1, ZNF441, CAPZA1, GOLGA1, RPS23, BZW2, LIN9, BTF3, HLTF, C1QBP, DEFA4, UGCG, WDR74, PLRG1, MOAP1, FAM169A, EEF1B2, RPL4, ZNF354B, ARID1B, MGST3, RBPMS2, RALGAPB, NR3C1, PAPSS2, ZHX1, TRIAP1, C3orf18, PLCB3, EXOSC8, TMA7, CCR3, NOL7, ASNSD1, TMEM144, SRP9, MT-ND1, ZBED11, GDAP2, PTTG2, TIGD7, RIOX1, SETD5, TIMM23, FAM114A2, AOPEP, COXFA4, ZNF208, RPS20, PYURF, LBH, SIT1, FGFR1OP2, SBF2, ZNF484, TRAPPC4, XPA, CD24, P2RX7, NDUFB3, PCMT1, EEF1A1, VAMP8, EIF3L, OLR1, SNX4, CDS2, EIF2A, DEFA3, RIC1, ZNF761, POU2F1, APOL2, SSR2, RAPH1, ZNF506, PAK1IP1, REV3L, RPL18A, MRPL48, DGCR6L, SMIM26, ZNF614, MRPL14, ATP5PO, RPS14, CHMP5, TMEM59, RPS4X, RNF139, RARS1, EID1, NOA1, HOOK3, CWC15, CEP20, GEMIN4, RPA3, JRKL, RPS12, MANBA, RPS21, DUSP6, RPS6, CBX3, ZNF273, PAN3, SNRPE, RPL21, SDC2, TET2, ANKRD44, MRPL3, ICOS, ZNF555, TBC1D22A, MRPL33, SCP2, RPL7L1, H4C2, HMGB1, EIF3K, RPLP2, GIGYF2, RPL36AL, UBXN8, LSM7, DEFA1, TRIM28, CDK13, ETV6, TMEM117, MTREX, MAP3K1, CCDC106, ABRACL, SELENOM, COX7B, MON2, HELZ, EEF1D, SCOC, RBX1, ATP6V1G1, ZNF525, PMF1, NDUFAF4, AEN, PDIK1L, RPS3, SERPINI1, FRMD3, ANKRD26, COMMD6, ALKBH7, NAXE, RPS3A, NDUFB7, RPS16, GPBP1, POT1, EIF4A2, VAMP2, RPSA, RSL1D1, POLR1E, HSP90AA1, NOP53, PARK7, COX6C, METTL18, CLTB, ZNF268, ANAPC16, RAB14, ZNF594, CRISP3, OCIAD2, CHCHD2, PTBP3, RPS25, CDK2AP1, TNFRSF8, C19orf53, FKBP3, OSTC, TSN, WDR43, UBN2, NMD3, CETN3, SLC16A1, TOMM20, ARID2, SLC16A6, NDUFA2, RPS15, PIK3CG, SRFBP1, THOC7, CHN2, HSPD1, ZNF816, PDCL3, REXO2, TRMT10C, BAIAP2, ZNF880, DAB2, DNAJA2, CDC26, EEF2, CALM2, MT-ND4, ENOPH1, ZNF836, STK16, DNTTIP2, DIAPH2, SUB1, ATAD1, ZNF227, TENT2, GTF3A, IKZF2, FANCA, NUDT21, NFYB, MRPL34, ANKRD49, BOLA1, NDUFA6, TXN, TCF7L2, ZNF141, ARSB, DCUN1D3, PPIF, RPS29, GIMAP7, COX4I1, RPS13, STK24, SET, ATP6V0E1, ESCO1, RPLP0, CCDC25, HDDC3, PSMC2, CMTR2, ATP5MJ, ZNF37A, TRIM9, MON1B, EIF3I, MYL6, SLC71A1, PHKB, ATP5F1E, RPL31, PDHX, RTCB, ADAP2, ATP5F1A, RLIG1, ARIH1, ZNF12, TMEM131, NIPSNAP2, CEBPZ, NDUFA5, HAX1, FOXJ3, RPS11, HSPH1, SNRPD2, ZNF184, ZNF675, SYDE2, NDUFB2, LYRM2, FYB1, FKBP15, CSMD2, TAF9, LPAR6, RPUSD4, DPY30, XTBD1, REL, TIGD2, NUB1, ZNHIT1, TOMM7, MRPS21, H2AZ1, FNDC3B, TCEAL8, MRPS33, PSMC3, RPL24, RPL37A, GRHL1, SEZ6L, RBAK, ASTE1, ZNF354C, RPL15, PSMA3, TIMM8B, PHF5A, USP25, H2AX, CREB1, GSKIP, BRAP, HAUS1, TRIR, RUFY4, METAP2, ATP6V1D, C11orf71, RPL26, HOOK1, SCYL2, IFT54, ZNF22, FAM32A, TM2D2, PRKACB, SPDL1, BRD10, DNAJC8, MRPS18C, ZNF652, ANKRD12, RAN, SON, LRRC57, COPS2, RPS27, L3MBTL4, ABCA13, LSM1, YEATS4, ZNF570, TMCO1, MTIF3, SLC6A12, NFAT5, SVIP, RPS6KA5, GLCCI1, SERINC1, ZNF180, ATP10D, RPS27A, SF3B6, ZNF222, COX6A1, CCDC85B, RDH14, C11orf58, ZNF181, ZMAT2, HERC3, ARHGAP21, PLEKHA3, COX5B, EPAS1, ATXN10, SRP72, TMOD3, NR2C2, RPL6, MYL12B, FOXN3, PRDX5, RPL3, FAAP100, DUT, SHLD2, EVI2A, VEZF1, RPL29, CCDC170, TMEM9B, COQ5, BLOC1S2, NPIPB11, SRI, AGO3, HSPA8, MIER3, NUP88, H4C8, NT5C2, TRIM35, POLE4, ATF4, BAZ2B, BRD7, SPRED1, MTLN, PRPS1, UBIAD1, LDHB, MRPL50, ASCL2, VPS41, LANCL3, RSL24D1, RECQL, C1GALT1, BRIX1, CCNK, CD52, CEP57, CIAO2A, NKAPD1, TOMM70, IGSF8, RPL23, CTNND1, RPL37, ANXA1, MMP8, FAU, MAPK1IP1L, SNAP29, SMIM30, RBIS, ZNF862, RABGAP1L, HSD17B10, DAP3, RPL22L1, SESTD1, ATXN1, IGBP1, EXT1, CDC37L1, CCNG2, DNAJC15, ARB2A, CC2D2B, SRGN, WDR62, ZNF649, ZNF888, XIAP, MCM9, ZNF322, SMYD4, DENR, CHCHD1, SACS, ZNF391, RPL22, CEP290, SNN, IL15, GAB1, UQCRB, MICU2, AMIGO2, NDUFA8, ZNF850, RRAGA, PRDX1, RPS15A, SH2D3A, ANXA2R, PPP2R2A, OR52K2, ZCCHC10, MIS12, R3HCC1, ME2, ACOT11, TATDN3, MRPL47, MRPL41, COX7C, PCNP, CDC73, ZNF571, ZNF260, OXSM, HDAC8, RPL19, CASP8AP2, FADS2, MADCAM1, NUDCD1, DYNLT3, STX6, ATP5MK, EVI5, H4C3, GTF2F2, PUM3, RPL7, BTBD6, TRIM33, PLK4, ZBTB6, CD3G, BCL2A1, THYN1, SMIM10L1, C3, IL1R1, B2M, NAP1L1, HPRT1, ILF2, RPS9, H2AC20, DAD1, ACAT1, GCNT1, FXR1, SLC37A2, RPL39, C1D, LTAP1, FBXO22, GIMAP2, ZNF384, NOSIP, MRPL13, UXT, LPP, ADH5, RPLP1, C12orf57, POU5F2, LARP4B, ABT1, ZNF10, EWSR1, UCP3, MED14, ATP5MC3, VBP1, DMXL2, ZNF382, LILRA1, ZNF766, ZNF91, CACYBP, BCAS2, ZNF708, LCK, ABAT, HNRNPA1L3, ARAP1, BRWD3, KLHL15, DPH5, STAU2, GPR183, ZNG1F, DNAJA1, POLR2K, NDUFS4, ECSIT, LSM3, ATP5IF1, SUCLG1, PIN4, ZNF765, TAF7, CISD1, RRS1, TRAPPC2L, RPL12, UBE2E1, PPIG, MDH1, MRPL2, NUDT15, MRPL15, RPS4Y1, STX12, HSPA13, MTX2, MSANTD4, UQCRH, CD48, MRPL24, BZW1, UFM1, DNAJC9, PIKFYVE, KDM6A, LIG4, PDK3, VPS51, RPL32, UBL5, CAMP, DENND1A, PRSS33, RAD51C, IL23A, DNAJB9, JAKMIP3, ZBTB1, MT-ND6, RACK1, CD3D, ZNF644, TMED9, SLC25A13, CCT4, ANP32E, AIF1, TAF9B, ELMO1, ATP5ME, LMBR1, STMN3, GZMA, CHFR, TARS3, TMX1, RPL13A, ITPR2, MT-ND5, NXPE3, THAP9, RAB21, RNF2, CCDC137, SMPD3, ACSF2, MRPL32, RPS18, RPS5, RYR1, SRSF3, TMEM33, EIF3D, EIF5, UTRN, SELENOF, ZNF14, S100A12, RLF, HNRNPUL2, PPP1R8, RHOF, NXF1, ATXN2, ARHGAP5, CAMLG, CLUH, ING4, PAPSS1, ZNF84, TMEM106C, TMTC3, ZNF624, ZNF207, USP1, KIAA1586, MRPS22, KANSL2, ZNF527, PRPS2, HIGD1A, TIAM2, CUTA, RAB37, BEX2, ESF1, RPL23A, ZNF221, SRP14, NDUFS3, CDC40, TNKS, POLR3GL, DUSP12, ANKRD31, TBC1D30, RPL8, PNRC2, TPT1, ATXN7, ARL6IP5, PSMB4, LDLRAD3, SGO2, ZNF407, INPP5B, ATG5, VRK1, ABCE1, SLC35F5, CCDC9B, RPL38, SBDS, ZNF678, RPL5, CIAO2B, TFB2M, XRN1, SAMD9, MIS18A, RNF185, LATS2, RCN2, SUMO4, RPL13, FHL3, BCAS3, SCCPDH, KRCC1, PSMB7, NMRK1, YIPF2, RPS2, TDRD9, GTPBP2, NOB1, RICTOR, BPI, EIF1AY, DCTN6, TRPS1, OBI1, NARS1, MAX, SLC25A6, NDUFAB1, FBL, RANBP1, RPL30, TBC1D1, LRRN3, SSB, MLH3, SDF2L1, COL5A1, RPL14, SLC2A14, NDUFB1, PFDN2, SLAIN2, BROX, H4C6, TMSB4X, MORF4L2, NUP37, SPOCD1, LCP2, HNRNPA1, RPL9, NGDN, RUBCN, RBM12B, GPCPD1, SF3B5, AP1AR, DVL3, ATP5PF, ZNF420, EIF3E, RPL10, S100A8, MLLT10, SNRPG, RIOK2, MRFAP1L1, ZNF830, PTRHD1, EIF3H, JAK1, EIF4G3, LSM5, ZNF776, MAFF, SIPA1L1, ZNF654, EIF3G, PEG10, RNF141, ZNF780B, SMC2, KRABD2, NPM1, THAP1, ZFP82, CD27, RPL41, NSA2, ZFAND1, IRAK1BP1, XPR1, SSR1, RPS8, ZNF569, UBXN7, APRT, MYNN, ZNF302, TMCC1, ZNF92, CDC42BPA, PALS2, VPS50, SFT2D2, ARSD, EIF4E3, COX7A2L, GPR21, SS18L2, RPS19, MRM3, SCN1B, GRK3, DEK, HS3ST3B1, UQCRQ, AP5M1, PFDN5, ZNF583, AQP3, PLD1, MT-ND4L, STMN1, NIP7, R3HDM2, PSMA4, GNL3, ARMCX6, ZNF480, AKR1B1, RPS24, ERG, ZNF30, PRMT1, SSR4, DDX50, GOLGA4, SERP1, ZNF468, FIS1, TAOK1, ZC3H15, IGHMBP2, H1-3, FAM3A, CLIP2, LTF, RPL7A, EMC6, TRMT112, FLI1, EIF4B, GPATCH11, ZBED5, IFITM1, CTSG, KCNH2, RBM19, NDUFS5, GPR52, ZNF493, KTN1, ZNF845, POLR1F, NDUFA1, CTBP2, ZEB2, FNTA, AVL9, KMT2E, TRIP11, MINPP1, PPP1R35, TIMM9, NAP1L4, ZNF721, NDUFB11, MYL12A, ACADM, CLASP1, MINAR1, MT-ATP6, ZNF443, RANBP6, SOD1, ZNF189, GOLGA2, TMSB10, RPL26L1, DGKK, VTI1A, MZT2B, PDCD10, PELI2, SEC11A, XRCC4, RGCC, NACA, FBXL14, RWDD1, OTUD5, RTRAF, ZNF428, MAD2L2, GTF2B, TBC1D5, ALKBH1, PPIL1, HINT1, PIK3AP1, UTP18, SLC30A6, RBM3, COMMD8, SAP130, APEX1, SYNE2, STRN, PIK3R6, PHB1, KIF20B, PPIA, STAM, PSMB5, DACH1, SLC35A1, TXNDC17, ZNF615, POLE3, RPL35A, CHCHD5, SELENOK, RPL27, CSTA, ZNF28, RPL35, ATAD5, PRKAR1A, NSL1, ATRAID, SLC4A8, BRAF, SLAIN1, DMAC1, MCEE, CALCOCO1, SDK1, JPT2, RPA2, NCOA2, RPL34, SSNA1, CENPE, BDH2, NF1, UQCRC2, USP16, CEACAM8, AFF4, DPM1, ETAA1, RPL18, CHML, MRPL18, BMI1, NOP16, BCL2L2, NIFK, ZNF17, BBS7, ZNF146, CCT2, TECR, HMGN3, RYBP, RPL27A, ATP5PB, THAP11, UFSP2, ZNF559, LZIC, NEDD9, ATP5F1C, HMGB2, DBI, ZNF568, CASP6, ATAD2B, LGALS12, EIF3F, TAX1BP1, SLC35E3, ZDBF2, BABAM2, SPG11, ERH, PDCD6, UFC1, IL10RB, GTF2H5, CCT3, THAP12, CLIC1, RC3H2

Column: 41564_2024_1838_MOESM2_ESM.xlsx-5-Supplementary_Table_5_Differentially_expressed_genes_in_the_blood_of_Recovered_donors_compared_to_that_of_Healthy_controls_at_68wpi; 41564_2024_1838_MOESM2_ESM.xlsx-5-Unnamed_7
Genes (358): PPIA, ZNF776, SAMD9, ZNF761, ATP5PO, ATAD5, SSR2, USP1, PPIG, TMEM126A, CWC22, SLU7, RANBP6, RPS6, HDAC8, SACS, CLASP1, LDLRAD3, AIF1, ZNF208, PSMA4, ZNF141, COXFA4, DBI, ZNF836, UBN2, MRPL24, ANKRD26, UQCRH, MCM9, CCL3L3, TMCO1, DPM1, ABRACL, DYNLT3, DUT, FOXRED2, GPR21, SRP14, NPM1, ZNF675, WDR89, RPL10A, PFDN5, TNKS, SVIP, SELENOF, ARID2, ZNF407, RPL6, HSPA8, ZNF480, ARNT, COMMD8, RPS7, BDH2, KPNA1, RIC1, NR2C2, ZNF708, ANKRD12, MYL12B, COX5B, ATP6V1G1, MRPL51, TRMT10C, DNAJA1, RPL24, ARPC3, ZNF845, RSL1D1, HELZ, GTF2B, COPS4, MRPL15, FAU, NKAP, C18orf21, TRIM33, TIMM8B, RPS8, ZNF765, CAMLG, TMSB10, RPL23A, KLHL15, ERH, TIMM17A, LPP, RPS27, DEK, CBX3, MINAR1, BEX2, ARIH1, CETN3, HNRNPD, DNAJC8, SEC11A, SMAD2, RPL35A, METTL18, POU5F2, PDCL3, GOLGA4, MAPK1IP1L, RPL27A, ITPR2, HSP90AA1, RPL32, RPL18A, RPL21, ZNF624, INO80D, TMOD3, MICU2, ZNF594, PHKB, CSNK2B, UQCRB, MRPL48, CDC40, RPL31, ESF1, RPS20, ARV1, MRPS21, NDUFB3, VDAC3, RPL7, CSNK2A3, NDUFA1, RPL11, RPL4, RPL5, DACH1, ING4, EIF4E3, IFT20, EIF4A2, EEF1A1, ADH5, SSB, UFC1, EIF3E, FBL, ZNF527, RSL24D1, TAF9, ZNF268, ZNF92, LPAR6, COX6C, S100A8, GNL3, CWC15, STEEP1, VRK1, ZNF721, RPS3A, C11orf71, TVP23B, MORC3, RAN, INTS13, ATP6V1E1, GSKIP, RECQL, COQ5, RPS16, BRD10, DPY30, RPL30, CALM2, DYM, RPL3, NOSIP, KIR3DL2, ZNF443, METTL14, TOMM7, RPS15A, UQCRC2, RPL26L1, TBC1D5, COX7A2, CDK13, LSM1, HAT1, COX7C, PYURF, RPL23, EIF3D, TAF7, TRAPPC4, RPS29, CD3D, ANP32E, TRPS1, RPSA, ZNF420, PSMB7, RPL26, TMA7, HMGB1, RPL35, ZHX1, TCEAL8, CHMP5, GIGYF2, CCT2, ZBTB1, ZNF615, MBD5, ZEB2, MRPS33, RPS23, CCNI2, COX4I1, MRFAP1L1, RPS9, RPL34, SLC30A6, COMMD6, ANXA1, RPS24, FAM199X, ZC3H15, LSM7, SNX4, SNRPE, HERC3, MRPL3, RPL13A, NDUFS4, RPL39, TPT1, DPY19L1, BRAF, NDUFB1, L3MBTL4, COX7B, CD52, STX6, IGBP1, NIFK, NFYB, SF3B6, ZNF525, GIMAP7, EEF1B2, RPL13, OCIAD1, RPL22L1, NARS1, RPL29, MFSD11, NFAT5, EID1, XPR1, PARK7, MIS12, RPS25, SHLD2, RBAK, SLC2A14, RPL37, MRPL50, ZNF441, RPS27A, UBL5, ANKRD49, BCAP29, USP16, FAM32A, FKBP3, CDC73, RPS12, DNTTIP2, SYS1, PIN4, SMIM30, TRIP11, AOAH, SPAG7, SS18L2, EVI2A, EEF1D, ALKBH7, ESCO1, ZNF12, TMX1, SBDS, RBBP8, MDH1, ARB2A, CSTA, LSM5, ATP5PB, KRCC1, SOD1, PUM3, RPS18, NDUFA6, TMEM131, POLR2K, PRDX1, SCOC, RPF1, VBP1, PNRC2, PHB1, VAMP8, ATP5PF, BCL2A1, ATP5MC3, RPL41, MYL6, UFM1, ATP5MJ, B2M, LYRM2, ARSD, SNRPD2, RIOK2, RPS14, BABAM2, RPS4X, NSA2, NDUFS5, SUB1, LARP7, ZFP91, CASP8AP2, GDAP2, RPUSD4, RPL9, VHL, UBXN8, ZNF146, HMGB2, STRN, RPL36AL, PSMC2, ZNF181, SPOCD1, PCMT1, GTF2H5, ATP5ME, SSR1, FRG1, LTA, CEBPZ, SNRPG, BLOC1S2, PPP2R5E, FAM114A2, RPL27
